Gene lists read by software from the paper's tables and supplementary files (Rummagene). Names were converted to human gene symbols, whatever the organism studied; row order is not kept.

Genes (24): SLCO1B3, UGT2B7, CYP2E1, FGFR2, FLT1, CYP3A7, SLCO1B1, FLT4, ITGB3, NR1I2, CYP1A2, FGFR1, CYP2B6, UGT1A6, SLC10A1, NOS3, INPP5D, AHR, KDR, UGT1A3, ABCC3, GAPDH, UGT1A1, ROBO4
Column: mmc6.docx-2-Genes

Paper: PMC11462156
